Paper: PMC12453959
Source: Rummagene, which extracts columns of genes from supplementary tables. Genes are given as human symbols even where the study used another organism, and not in the table's order.

Column: HSR2-8-e71285.nxml-Table_2-Outcome_data_set
Genes (30): COLEC12, GNMT, SH2B3, ITGB6, JUND, SERPINA10, DARS2, SPOCK2, APOA4, PARK7, PIK3IP1, FGF23, UROS, SIGLEC5, PRSS22, CXCL10, IDI2, PKP2, GNPDA2, PRDX6, RALB, MFAP4, CRABP2, SORBS1, RPA2, GNPNAT1, ERLEC1, LYZL2, GDI2, OSTN

Column: HSR2-8-e71285.nxml-Table_3-Protein
Genes (6): SERPINA10, SH2B3, SIGLEC5, PKP2, COLEC12, FGF23

Column: HSR2-8-e71285-s001.xlsx-Supplementary_Table_S1-Unnamed_3; HSR2-8-e71285-s001.xlsx-Supplementary_Table_S3-Unnamed_3
Genes (137): TGOLN2, SULT1A1, PRDX2, SIGLEC6, SIGLEC14, TNFRSF11B, ARHGAP45, MAPRE1, FSHB, PLEK, FGF23, RALB, IGFBP6, ADGRG1, S100A6, PRSS22, HAGH, TREML1, UROS, CXCL10, GOT1, LYZL2, SIGLEC5, BAIAP2, LIMA1, PLA2G2A, DNAJB12, COLEC10, AGXT, EIF4G3, PIK3IP1, CLEC1A, INHBC, COLEC12, PDGFRL, PMVK, SORBS1, SSC5D, SERPINA10, ITGB6, GNMT, TIMD4, LRP12, CHMP6, HGF, UROD, GNPDA2, POSTN, PKP2, GUCA2A, PPCDC, SPINK6, RPA2, MAN1A2, F3, NMRAL1, HLA-A, RNASE3, SIGLEC12, C2orf69, MFAP4, SNX15, OGFR, NID1, ERLEC1, DLL4, HS6ST3, PRSS53, APOA4, HPCAL1, SH2B3, S100A11, GALNT2, AKT3, CANT1, ERBB2, GPNMB, HDDC2, GNPDA1, FAM151A, HABP4, GRAP, NRCAM, OSTN, ADAMTSL1, TLL1, NUMB, CLEC4C, ATXN2L, SPINT2, NUDT5, IDI2, SUOX, GDI2, PARK7, MECR, MANEA, SIGLEC8, NUCB2, JUND, POFUT3, HSPA1A, PTHLH, GNPNAT1, FCRL6, DEFB1, CEACAM5, IL1R1, NCR3LG1, HMBS, SPATA20, DARS2, FBP2, RECK, PRSS8, ACYP2, CEP20, PRDX6, ALDH2, SPOCK2, NMT2, DNAJB6, PSAPL1, PLEKHA1, CRABP2, CCDC80, CXCL12, DTYMK, PAMR1, COMP, CTF1, PCSK9, GCNT1, IGDCC4, FBN2, NECTIN2, PPP2R5A

Column: HSR2-8-e71285-s001.xlsx-Supplementary_Table_S2-Unnamed_2
Genes (34): GNPDA2, APOA4, PARK7, MFAP4, OSTN, FCRL6, PKP2, COLEC12, CHMP6, DARS2, GNMT, IDI2, PIK3IP1, ITGB6, LYZL2, SH2B3, UROD, NUDT5, JUND, FGF23, PRDX6, RPA2, UROS, CRABP2, ERLEC1, SORBS1, SERPINA10, GDI2, GNPNAT1, CXCL10, RALB, SIGLEC5, SPOCK2, PRSS22
